Paper: PMC8626557 (part 1 of 4)
Source: Rummagene, which extracts columns of genes from supplementary tables. Genes are given as human symbols even where the study used another organism, and not in the table's order.

Column: 41467_2021_26940_MOESM9_ESM.xlsx-A-Markers-Supplementary_Data_6_Seurat_based_clustering_of_all_intratumoral_myeloid_cells_analyzed_by_scRNA-seq
Caption: Supplementary Data 6
Genes (883): PLP2 DYNLL1 NT5C3A IER3 PPIF HLA-DQA1 CASP4 AHNAK SSB NDNF MALT1 BID CFL1 RAB13 IFI30 TGFBR1 LEPROTL1 MRPL18 ITPR2 GCHFR RILPL2 CHMP1B CTNNB1 SEPTIN9 SPOCK2 GYPC PHB1 DNAJB1 JMJD1C BTG1 ASPH PRPF40A ACTN1 VPS29 BRI3 LST1 PRELID1 ARF5 ZFAND2A IL4I1 OAS1 CD83 LPAR6 PSTPIP2 PLEK ISG20 TIMP1 MAF GBE1 USP18 EEF1A1 PPM1G SEC61G PDIA4 TXNIP ABHD5 SNX10 PCNA B3GNT5 VCAN TCP1 COX8A STAT1 PLCG2 GZMH CCL4L2 CPVL CD8A CLIC1 GSTP1 COX7B SOD2 NDUFB3 ST6GAL1 ANAPC11 AREG OLFML3 TSPAN4 CSF1R TERF2IP ADAP2 APOL6 NOP10 EMILIN2 NR4A1 ENO1 RORA COXFA4L3 FNDC3B ABL2 HCFC1R1 WARS2 SAMD9 C1orf162 SLBP FCGR3A PPP1R15A CD63 SERPINH1 NUCLEOLIN HSP90AB1 LAP3 ALDOA CCL4 LIPA PA2G4 UBC PRF1 FABP5 SATB1 HINT1 DTYMK DLX2 MYD88 MAP1LC3B TSPO ALDH2 PLTP GMFG ZEB2 PPDPF G0S2 EREG PPP1R14B CD48 ANXA1 SLC11A1 CTSL HPCAL1 YBX1 USP1 PLBD1 LSM5 IL6ST NUDT1 PSAP MRPL51 ICAM3 TMSB10 VIM NDRG2 UBALD2 BNIP3L TUBB4B PLIN2 LITAF CALHM6 CSGALNACT2 BIN1 SERPINB11 FKBP4 VASP PMP22 SELL EZR GAPDH CNIH4 DNAJA4 RPA3 SLC25A51 S100A9 KLF2 CD9 EPSTI1 IFI27 TALDO1 COX6C TAMALIN GZMB EMB CST7 HLA-DPA1 FAM177A1 CENPX BCL2A1 EGR1 GBP1 TREM1 XAF1 KCNE1 TYMS FGL2 VAMP5 SERPING1 ARPC5 COX5A SERF2 CCL20 LSM7 ALDH1A1 ELOB LYZ GCA KYNU ARL6IP1 TMPO ANKRD22 SMC2 STXBP2 ZDHHC20 ADGRG1 PDK4 GLUL F13A1 EIF4E HMGB3 PGD IL2RG GLDN GRN ZFP36L2 SOCS6 IER2 NR4A2 PTPRC CD6 HLA-DQA2 TNFSF13B TMEM106C RARA MMP19 NUP214 RBP7 UBE2L6 CXCL2 INPP5D NMI AKNA LTC4S ACTG1 PKM RAB11FIP1 AP1S2 IFIT1 ZYX JARID2 FTL LCP1 CAPG DRAP1 BASP1 LILRA5 CD52 CLEC4E ZFAND5 FLNA LTA4H CYSTM1 FTH1 CIITA PDCD5 IFRD1 IRF1 TRIB1 LDHA CCL3L1 GZMM FCER1A CH25H HMGB2 ZWINT NME4 DAB2 CD8B ADORA3 CD96 ANGPTL4 CD74 SRGN RACK1 MS4A6A TXN ADM AGTRAP TGFBI FUCA1 NDRG1 ACAP1 EIF3F ANP32B CACYBP PSME2 NOPCHAP1 H3-3A SORL1 SERTAD1 SNRPF SPATS2L DDX21 GPR34 IVNS1ABP SOCS3 BIRC5 EEF1D OSBPL8 FPR2 PSMB10 FBP1 SIVA1 RGS1 BTF3 S100A6 IDH2 DNAJB4 SNRPB HLA-DPB1 PHF19 ARF6 PTMA IFIT2 LILRB3 IFI44L FSCN1 COTL1 FILIP1L DEK CD3D ELL2 TSC22D3 MIF S100A4 ITGA4 THBD CST3 CD69 TAP1 ARPC3 AIF1 RGS16 FAM20C SLC1A3 EIF2AK2 MXD1 MARCO DUSP5 ACP5 CFD NUPR1 SDF2L1 MEF2A LGALS1 MARCHF1 STK17B CD3G NR4A3 LILRB2 BZW1 CEMIP2 PFN1 TES HBEGF SEPTIN6 CLEC2D EIF3L ACTB PSME1 SERPINB9 NFKBID GAPT DUT OAZ1 PRDX3 IGSF6 CARD16 CD2 LRRFIP1 CD300E CKS1B CASP1 NUSAP1 MX1 ENTPD1 IFI6 CD55 AP2S1 TOB1 PPP2R5C BCAT1 FOS PECAM1 H2AZ2 DUSP21 CCL5 PGK1 SMC1A RABGAP1L ITK APLP2 TMIGD3 IRAK3 PLAAT4 PTTG1 SLC16A10 RNASE1 LMAN1 TNFAIP8 CPPED1 ANXA11 FCGBP GIMAP7 ITM2A ARL4A RGS2 FAM162A FYN KCNAB2 C1QB BACH1 PLA2G7 CD68 SLC43A2 NCF2 ITGAX CXCL8 HLA-DRB5 SH3BGRL3 ATF5 IFIH1 UPP1 MYL6 HRH2 LYST OTUD1 CAPNS1 WARS1 FAM107B EGR3 IL1RN TKT GZMA IKZF1 PNP NASP UBB MBD2 ATM CTSD LUC7L3 CPD IFNGR1 CCL3 SMC4 S100A8 GK SPP1 PRDX2 CENPW STAT2 DBI NKG7 NUDT3 CTSZ PLD4 OCIAD2 SLC25A6 SPTLC2 SLC25A5 ERH SNX3 ZNF385A ARLN BIRC3 TMEM119 LSM3 FKBP1A EBI3 IFI44 SDC2 P4HA1 HLA-C HIGD2A OASL CD3E RNF213 IFIT3 RNF19A TRA2B C19orf38 ANPEP HERPUD1 AKR1B1 LGALS3 IFITM2 DNAJA1 HSP90B1 B2M CX3CR1 RASSF4 GADD45B ARPC1B GDI2 FOSL2 PKIB ALOX5AP CXCL10 UQCC2 SNRPD3 NFKB1 POLE4 ARPC2 ID2 SDS BST2 CPNE3 THBS1 TK1 SH2D2A RUNX3 CMPK2 SSR4 MAFB HLA-DMA DNAJB6 GM2A OTOA HLA-DQB1 RAD21 CD7 IL1R2 PTPRE AZI2 PLAU SIGLEC1 RGCC EEF1G CD247 PNISR SERPINA1 IL7R CENPM DIAPH1 IER5 OAS2 PSMB3 UQCRQ TFRC CKS2 PRDM1 KMT2A NUB1 PARK7 PSMA7 SLC38A1 MNDA BANF1 MICOS10 FNBP1 MRC1 ATF3 NEDD9 CDC42SE2 FGD2 FRMD4A ZNF331 IL32 ABRACL ICAM1 BCAS2 CLEC12A SGK1 NUCKS1 ZDHHC12 NME1 EIF4A3 FCGR2B DNASE2 LGMN SNRNP25 REL ZFP36 DUSP2 FGR PSMB9 SNRPE ADAM8 ANXA2 CFP BLVRB ISG15 IQGAP1 PTEN PLAC8 SYNE2 TUBA1C HSP90AA1 UBE2S GBP5 MPEG1 APOE GLIPR2 CCDC167 GABARAP ZC3HAV1 GPSM3 H4C3 STMN1 KIF22 SLCO2B1 AHR CHORDC1 GSTO1 MAP3K8 TNFRSF1B TIMM8B ARAP2 CBLB CNOT6L TUBB EIF3K CCNI CD84 EHD1 GIMAP4 FGD4 APOBEC3A APOC1 SLIRP PDCD4 A2M LTB NHP2 CSTB INSIG1 HERC5 SELENOP PTPN1 NAMPT SAMD9L RHOB TACC3 RETN CARHSP1 NCOR2 PYCARD TREM2 AHNAK2 TUBA4A CDK1 TXN2 MCM7 C1QA SMCHD1 ETS1 FCGR1A CD93 SUB1 RALA C1QC BNIP3 MCEMP1 HMGA1 SCD SYNE1 BTG2 DDIT3 MYO1G LIMD2 WASF2 PARP1 SERPINB1 AQP9 TUBA1A GPNMB ECHS1 TLE5 MX2 IKZF3 UBE2D1 SH3BP5 HMOX1 PCLAF CXCR4 EVI2B MYL12A CCDC69 PARP14 HK2 MZT2A SLC7A7 APMAP PCSK7 TYMP JUNB CTSA LGALS3BP CPM HMGB1 PGAM1 IRF8 RAC2 IFI35 PARP9 HTRA1 CAPN2 SPINT2 C3 LGALS12 S100A10 IQGAP2 CLEC5A GBP4 KLF6 KPNA2 PTP4A2 HLA-DRA LPL IFITM1 IRF7 S100A12 NDUFAB1 ERO1A TBC1D10C DOK2 ACTR3 SRP9 DUSP4 PHACTR1 TSPYL2 P4HB PFDN5 CYTIP GPI CYP27A1 FCN1 TMEM167A PSMA4 BAG3 CRYBG1 IL1B NRP1 CNN2 ACSL3 NLRP3 EVL TRIM22 SRM OAS3 TAGLN2 PPIA LBH H2AZ1 GPR183 DNMT1 BCL11B EMP3 DUSP6 CALM3 PHC2 CLK1 PDGFB FPR1 SERP1 ARL4C NDUFB2 HLA-A VKORC1 TXNDC17 ITM2B FN1 ABCA1 RANBP1 LGALS13 CD36 KDM6B HLA-DRB1 TPI1 PPA1 AGFG1 LMNB1 PRKCB RESF1 EFHD2 MKI67 LDHB SNRPG EIF5A ARID5B PLAUR TMEM176B SLC2A3 TENT5C SKA2 SNRPD1 PRDX1 PAK1 RASGEF1B NFKBIA SELPLG POU2F2 ASGR1 PTPN7 ADGRE5 LRRK2 CD44 CTSW SRSF9 C5AR1 CTSS CXCL3 MANF OLR1 SYTL3 CHD9 CCT5 RIPOR2 ANXA6 TPM4 DAPP1 MCM5 PLD3 LAT N4BP2L2 JUN MRPL52 PSMB2 METRNL RNASE2 LCK BHLHE41 EIF4EBP1 C1QBP SLFN5 VAT1 POLR2L EEF1B2 LSM4 MGLL ARHGAP24 STK17A GZMK PPP1CA PDIA6 TNFAIP3 RAN CALR CD27 ANKH MGST3 S100A11 PSMB8 NDUFS6 PSMC3 PALD1 CENPF NPL CTSB LY6E DCTPP1 CHCHD2 CKLF RSAD2 MZT2B EEF2 PIM3 GPCPD1 IFITM3 CSTA DDX39A TUBA1B SP110 KLF4 JAML PLXDC2 MEF2C DDX60L ANP32E SHKBP1 PLK3 YWHAE PARP8 FEZ2 HMGN2 RASGRP1 TNFSF10 SET UCP2 SLC25A37 RNASEK ASAH1 PADI2 H2AX LSP1 HEBP2

Column: 41467_2021_26940_MOESM9_ESM.xlsx-A-Markers-Unnamed_7
Caption: Supplementary Data 6
Genes (871): MALT1 EREG SRGN TAP1 ACTN1 IER5 ELL2 PPP2R5C NMI NEDD9 CTSZ NASP BTG1 MYD88 B3GNT5 RARA DNAJB4 NUSAP1 ANGPTL4 FCER1A PTP4A2 RORA ANKRD22 TSPYL2 CAPG BNIP3L CD69 SMC4 IFI35 RAN CPVL EIF4A3 SNRPF HLA-DPB1 RNASEK PSME1 SLC25A37 CENPX CD52 C19orf38 BACH1 IFNGR1 BRI3 TPI1 COX7B IFI44 PGAM1 RNASE2 SLC11A1 PPP1CA RASGRP1 FGD4 ARAP2 CLEC2D SDS LGALS3 MS4A6A SIVA1 SRM PDCD4 UQCC2 TMIGD3 PLD3 RNF213 PARK7 SELENOP CCNI ADGRG1 IFI44L SERPINB9 CTSA ABHD5 SHKBP1 EVI2B CD3D JAML EEF1A1 SERPINB1 PSMB10 FCGR3A SGK1 SELPLG FOS FEZ2 EIF3L EIF2AK2 RHOB CBLB MCM7 MEF2C TGFBR1 PTPRE SPP1 FGL2 MBD2 IFIH1 TGFBI CD6 LTA4H BCL11B PTMA SEPTIN6 DTYMK RGS1 EHD1 PHACTR1 AGFG1 GYPC GZMK CPD PRF1 PKIB CD7 NUPR1 PFN1 FN1 KLF2 IFRD1 LIMD2 SOCS6 TMEM167A S100A6 TMEM106C NR4A2 CD3E ICAM3 HLA-DQA1 LTB FAM20C HMOX1 CTNNB1 DDX60L BLVRB SNX10 ARF5 PMP22 ANPEP HTRA1 CD247 TK1 DBI SMC2 ACTB PALD1 MYL6 CASP1 DOK2 JUNB ALDH2 PYCARD CLEC5A THBS1 SPINT2 DEK ID2 SH3BP5 TUBA1B CLEC4E LSM7 DNAJB6 PGD SLCO2B1 OAZ1 MRPL18 RSAD2 CXCL2 ATF5 S100A12 MAP1LC3B TNFAIP8 OAS2 SLC1A3 FGD2 ADAM8 IER2 IL4I1 EIF4EBP1 MX1 H4C3 NDUFB3 CCT5 ACTR3 COX8A LILRB3 PLA2G7 SLFN5 ELOB PARP8 TUBA1C OCIAD2 APOE ABL2 LILRA5 PSMB8 FPR2 CD68 REL SOD2 EFHD2 TMEM119 HMGN2 VASP KDM6B HEBP2 EEF1D CD27 CTSS MNDA CD8A CCL4L2 GIMAP7 CFP GZMH SERPINH1 RGS16 PFDN5 LPAR6 FKBP4 F13A1 CXCL10 SNRPB BAG3 LDHA PCSK7 PLAC8 GSTP1 CD300E TACC3 MAFB SLC25A6 IL32 RPA3 FPR1 OLR1 NUB1 METRNL FTH1 EIF5A FRMD4A PSMA7 GIMAP4 ENTPD1 C5AR1 LEPROTL1 NDUFAB1 IL7R CPM HLA-DPA1 GMFG NDRG2 PTEN TUBB IER3 ALOX5AP CD83 ISG15 PTTG1 PLK3 SDF2L1 SEC61G EMILIN2 PSMB9 HMGA1 PPP1R15A STAT1 SERF2 STK17A JARID2 ADORA3 ARPC2 CHORDC1 MAP3K8 AHR SLC38A1 MICOS10 ANP32B FAM162A ARPC5 FAM107B CD96 KCNE1 PNP IFI27 CD48 MX2 CHD9 PDK4 TLE5 RNASE1 ADM MYL12A BZW1 HBEGF CCL5 DIAPH1 NME1 KPNA2 APMAP TIMM8B PPDPF APOC1 ITGAX HLA-C MARCHF1 MGST3 RABGAP1L NCF2 ZFP36L2 EGR3 TUBA4A CNIH4 SAMD9L CSF1R TSPAN4 ITGA4 CAPN2 FCN1 FUCA1 LMNB1 RGS2 C1QBP CKS2 EEF2 HLA-DQB1 TRA2B CCL4 LAP3 TSC22D3 STMN1 ZYX SLBP NUDT3 UQCRQ VPS29 SUB1 ISG20 IFITM1 LCK NLRP3 INPP5D POLR2L GZMM PLAUR DNASE2 TAMALIN SH3BGRL3 HSP90AB1 PARP14 PKM UPP1 S100A9 FSCN1 APLP2 NPL TNFAIP3 LRRK2 CST3 S100A4 LCP1 IL1B LGALS3BP CDK1 NDUFB2 GCHFR IRF8 PLEK SNRNP25 CDC42SE2 OLFML3 BIN1 TUBA1A LAT CXCL8 PTPRC SDC2 IFI30 TKT GLUL SPOCK2 HMGB2 CD63 RIPOR2 A2M GBE1 MMP19 RILPL2 GM2A DNMT1 TBC1D10C FNDC3B VAT1 PLP2 SOCS3 P4HB SNRPG PRELID1 NFKBIA PGK1 CARHSP1 PDIA6 PIM3 GBP5 BCL2A1 SRSF9 GABARAP SAMD9 TCP1 SH2D2A BHLHE41 IQGAP1 ACP5 BST2 PTPN1 COX6C ARID5B NOP10 NOPCHAP1 COTL1 FTL PRDX3 IL6ST UBALD2 NR4A1 CMPK2 IDH2 UBE2S CHCHD2 NUCLEOLIN MIF IFIT2 ZNF331 TNFRSF1B CSTA SYNE2 C3 NDRG1 PCNA ZFAND5 DDX21 ANP32E CSGALNACT2 LRRFIP1 SNRPD1 MANF FAM177A1 EPSTI1 CLIC1 EEF1G AZI2 ZDHHC20 SNX3 KCNAB2 PSTPIP2 CAPNS1 GPI CEMIP2 MZT2B PLAU PRKCB CACYBP PLTP TMEM176B AHNAK CPPED1 RACK1 BANF1 DRAP1 UBB SYNE1 TREM1 CFD NCOR2 FNBP1 RANBP1 TIMP1 EVL NAMPT CTSW ICAM1 ADGRE5 CXCL3 TENT5C CFL1 C1QB HSP90AA1 KYNU UBC OAS1 VIM IGSF6 C1QC CD44 GZMB SSR4 PSMB2 SMC1A FABP5 PRDX1 GPR183 CD93 RNF19A GDI2 POU2F2 SATB1 ADAP2 ETS1 AREG THBD AQP9 SNRPE GAPDH GADD45B CENPW MZT2A YWHAE TMPO APOL6 CD2 FCGBP CALM3 FCGR2B IRAK3 UBE2L6 OSBPL8 KMT2A ST6GAL1 RASGEF1B PSME2 SRP9 FBP1 LGALS1 IRF1 MGLL ACTG1 VAMP5 H2AZ2 XAF1 EIF3F RETN SMCHD1 ACAP1 DYNLL1 KLF6 EBI3 IFITM3 JUN PSMA4 CCL3 WASF2 NR4A3 DUT MRC1 IKZF1 NFKB1 LSM5 IFIT1 TXNIP ARF6 IFI6 HCFC1R1 ANXA6 CTSD BTG2 SKA2 TPM4 AKNA H2AZ1 LY6E SLIRP UBE2D1 DDX39A PHB1 RGCC EIF3K LST1 P4HA1 DAPP1 ABCA1 GBP1 CD3G APOBEC3A GRN CALHM6 PPIF TYMS HMGB3 CCDC167 CIITA NRP1 BNIP3 ASAH1 AP2S1 CD74 IFIT3 RAB13 TES HPCAL1 CX3CR1 IKZF3 SLC25A5 NT5C3A ALDH1A1 DUSP6 STK17B HSP90B1 UCP2 TREM2 CENPF OTOA CASP4 STXBP2 GBP4 POLE4 SELL RASSF4 GSTO1 PLCG2 LUC7L3 S100A8 LYZ MKI67 PLAAT4 FKBP1A TAGLN2 LILRB2 B2M USP18 CLK1 LMAN1 BCAS2 PADI2 ATM ANKH CCL3L1 TXN GLIPR2 PPA1 INSIG1 CYTIP CTSL GZMA FCGR1A CTSB LGMN PPP1R14B STAT2 ACSL3 CKLF NKG7 PLXDC2 GPCPD1 ERH CSTB IQGAP2 ARLN CENPM ITM2B PLBD1 SCD COXFA4L3 SORL1 GPNMB CD8B FLNA SLC7A7 S100A10 CD36 LDHB OAS3 TRIM22 CH25H OASL IVNS1ABP ATF3 N4BP2L2 SSB NHP2 GLDN NME4 MCM5 PTPN7 IL1RN ITK GPR34 ASPH ZFP36 TXNDC17 PARP9 VKORC1 CARD16 LSM3 USP1 PARP1 SERPINA1 SEPTIN9 CNOT6L EGR1 TALDO1 NFKBID MRPL52 MPEG1 CYP27A1 TFRC RAB11FIP1 SPTLC2 SERPING1 CD55 BCAT1 FOSL2 BIRC3 ANXA1 PDGFB HMGB1 DDIT3 BID MEF2A SLC2A3 ITPR2 WARS1 IL2RG RAD21 DUSP5 PNISR BTF3 GK TOB1 CXCR4 NUP214 RAC2 EIF4E DNAJA1 CKS1B C1orf162 SLC16A10 ECHS1 PPM1G PDCD5 LSM4 H2AX SP110 ZC3HAV1 FYN AKR1B1 NUCKS1 LPL FILIP1L CPNE3 ARPC1B MARCO CLEC12A PSMC3 LSP1 ASGR1 HRH2 LBH HIGD2A DNAJA4 SLC43A2 TERF2IP SPATS2L CALR MRPL51 HLA-DRB5 CCL20 CD84 HLA-DMA ARL4A TSPO CHMP1B PA2G4 CNN2 HLA-DQA2 TYMP BASP1 VCAN SET ABRACL PSMB3 IL1R2 RALA AGTRAP EMB ARL4C JMJD1C ENO1 HERPUD1 ALDOA TRIB1 AIF1 TMSB10 HINT1 DUSP4 COX5A MCEMP1 NDUFS6 MYO1G TNFSF10 H3-3A LTC4S LYST TUBB4B OTUD1 PLIN2 HK2 GCA KLF4 ZNF385A CCDC69 G0S2 CYSTM1 PSAP ANXA2 GAPT DNAJB1 PRDM1 PECAM1 DCTPP1 HLA-DRA PPIA EMP3 FGR ARPC3 ANAPC11 RBP7 SNRPD3 CD9 ARHGAP24 SERTAD1 ZWINT EZR AP1S2 PRDX2 PDIA4 ZFAND2A ARL6IP1 BIRC5 RUNX3 ERO1A CRYBG1 EEF1B2 PHF19 PHC2 S100A11 MXD1 HLA-DRB1 C1QA PLD4 RESF1 MAF SERP1 DUSP2 LIPA IFITM2 PCLAF KIF22 NUDT1 HLA-A IRF7 GPSM3 ZEB2 LITAF ITM2A SYTL3 TNFSF13B ZDHHC12 DAB2 SIGLEC1 PAK1 HERC5 YBX1 CST7

Column: 41467_2021_26940_MOESM9_ESM.xlsx-D-DEG-Supplementary_Data_6_Seurat_based_clustering_of_all_intratumoral_myeloid_cells_analyzed_by_scRNA-seq; 41467_2021_26940_MOESM9_ESM.xlsx-D-DEG-Unnamed_7
Caption: Supplementary Data 6
Genes (126): CLK1 CXCL3 TAP1 GBP4 IFIT1 TNFAIP3 GABARAP FGL2 IFI27 G0S2 IRF1 PLTP TFRC HLA-DPA1 CXCR4 LYZ CXCL2 FCGBP TXN VIM S100A6 PPA1 CH25H IFITM3 C1QC IDO1 CTSL NAMPT NLRP3 S100A4 SEC61G IFIT3 MIF IL1B HIF1A HLA-DPB1 DNAAF1 BAG3 ICAM1 GBP1 LMNA GPR183 ISG20 S100A8 CD74 ELL2 CXCL11 IL1R2 ERO1A CFD GBP5 CALHM6 EPSTI1 ALDOA TIMP1 ISG15 ACSL1 LAP3 ALOX5AP SLC40A1 CXCL10 EEF1G CCL3 THBS1 OLR1 PDK4 IL1RN BCL2A1 NME2 RNASEK VCAN DNAJB6 MMP19 LDHA FOLR2 SELENOP CLEC4E CCL20 ABL2 TAMALIN RETN HLA-DRB1 CCL4L2 CCL3L1 SPP1 LGALS3BP PSMB9 NAP1L1 WARS1 LY6E ANKRD22 PLAU DNAJA4 SERPINB9 PLAAT4 HAMP PFKFB3 WTAP CXCL8 VAMP5 PLIN2 ZFAND5 IL10 CD83 SERPING1 HLA-DQA1 IFI6 CXCL9 P2RY12 S100A9 EMP3 PLAUR HLA-DQB1 MAN2B1 SLC16A10 CD163 MRC1 FN1 UBE2L6 VEGFA SORL1 IFITM1 STAT1 CCL5 PSME2 HLA-C

Column: 41467_2021_26940_MOESM12_ESM.xlsx-A-Markers-Supplementary_Data_9_Seurat_based_clustering_of_the_DC_subset_of_the_myeloid_compartment_in_the_scRNA-seq_analysis
Caption: a A UMAP projection of the DC compartment analyzed using scRNAseq (n = 2**9**)  Supplementary Data 9
Genes (1030): NENF CCT2 SET TAOK3 SLAMF8 RNPS1 LYRM4 EGLN3 PLIN2 STXBP2 HLA-F CXCL9 ARPC5L TUBA1A GAS7 DCTN3 EIF4G3 H2AZ1 YTHDC2 AP3D1 GSTP1 DAZAP2 EHBP1L1 CCND3 SIRT7 VEGFA OLR1 KLF2 DDX39A NCF4 SPG21 SRP9 LGMN TGIF1 CD14 CLTB TPM4 SERPINE1 TRAF1 SPAG7 CD163 GDI2 AGPAT1 UBE2N ALOX5AP LGALS3BP PEPD BIRC3 C1QA TIMP2 GPR65 CFP ETV6 LRRCC1 SNRPE CSDE1 PCNP MIDN BCL2A1 LRRFIP1 IQGAP1 GCH1 TFRC VSIR CTSZ EHD4 NSFL1C KIF16B DBNL CHCHD10 HINT1 TNFAIP2 DYNC1LI1 SRP19 ID2 CXCL2 STAT5A BTG2 GABARAP RAB20 CCNG2 PTMS OTUD1 CLEC10A SCAF11 ERP29 FOSL2 SAP30 TRA2A PDXK PLEKHB2 EREG CD274 TMED3 GLIPR2 LILRB4 SOD2 RAB10 SNX9 S100A6 S100A4 FNIP1 RGS2 SATB1 FILIP1L IST1 VAMP5 CD40 NOP58 TMSB4X OTUB1 TCOF1 RNASEH2B REPIN1 EPB41L2 CCDC88A F11R DBN1 CALCOCO2 KDM2A RAB11FIP1 NAP1L1 CCSER1 GPR183 RGS10 MRPS15 FCGR2B CYLD CLEC4E FUNDC2 CIITA UBE2R2 RNF213 GADD45A PACS1 LTB RFTN1 PDE4B ANKRD12 CD81 PHIP AZI2 YWHAZ ROMO1 SFT2D2 IFNGR2 TCIRG1 C1QC ABRACL CPNE3 COX5A CCL4 SETX RB1 PTPN1 TREM2 JAML PRKAR1A TPMT RASSF4 NR4A1 TDG BCL2L11 ETFA OLFML3 ANPEP CBLB IDO1 TMEM131 FUCA1 CALHM6 CLK1 EPB41L3 FNBP1 FDX1 TUBGCP2 IRF1 CD63 EZR SKIC3 CEP350 ATF5 PTP4A2 GRSF1 SUB1 ZFAND2A CSNK1G2 FOS ADAP2 CTNNB1 PTGER4 TMEM123 VIM SLC24A4 CAMK2D SMIM10L1 GALNT7 TLR10 TMSB10 DNTTIP2 GADD45G CST7 UPF2 EEF1G SYNGR2 CCDC32 SLC7A5 SLC39A1 JUNB REL SNX22 PPP1R14B DENND1B PCNX1 HM13 STARD7 MAPKAPK2 PARK7 TXN2 SLC38A2 NKTR CAPRIN1 CCL5 MZT2A SOCS1 IRF2BP2 NCF1 SRM PPM1M SPP1 SLC1A3 TUBA1C TIMP1 UBE2D3 SPPL3 ACTR10 LYST ITGB7 PRPF38B PUF60 MAP3K13 KDM2B IRF8 TRAPPC3 CSF2RA KPNB1 PLAAT4 ARRB2 CACYBP CIB1 SLAMF7 RNASEK ATF3 CCDC50 BZW1 TANK APOE CD38 RAP2B AUTS2 KDM6B REEP4 MYH9 ITM2C ACTB SHTN1 PIK3CB CUTA MVP ZMIZ2 CXCL11 NME2 LSM6 ZFAND6 MYL6 YWHAG DYSF TUBB NLRP3 REEP5 MGLL FLOT2 NUCKS1 CCR7 COX20 CASP1 BTN2A2 LIMD2 PLCD1 SLC38A11 NDUFV2 PTK2 ANTXR2 PPIF MLLT6 TAF10 FMNL2 NASP CERS6 ILK DHX58 MAP4 HAVCR2 GTF2I IRF5 CADM1 CDC42SE2 CD84 S100A10 CNDP2 CCL20 C5AR1 ERICH1 OFD1 SLCO3A1 STX12 NAV1 TMCO1 TLE5 BOD1L1 METAP2 RAB8B SIRPA HRH2 FCER1A BNIP3L PPIL4 ZNF385A HAPLN3 CARHSP1 ZC3H7A RUFY3 HPS5 ADA2 PARP1 ANXA1 TGFBI RAD21 SEC61G SMC4 GPR157 CDC42 UBD GBP1 TMEM50B PTPRE IL2RG HDAC9 STAT3 NUDC ERAP2 SP110 TAGLN2 SNRPD1 DDA1 SERPINA1 SERPINB11 CD52 PPP1CA SPPL2A CHN2 IRAK3 TNFRSF1B KLHL6 LMNA IL10RA GLS COMMD1 CDV3 LST1 CD226 ATF7IP SDHD RHOB DPYD HSP90B1 C6orf62 PSAP H6PD TBC1D8 TMEM176A ENSA ASMTL SPIB HLA-C CXCL10 GPR137B AP1S2 TAP1 VAV3 USP53 CD2 CYB5A AOAH ATF6B PKIB APOBEC3G RAB9A MMP19 FXYD5 GBP4 STUB1 GBP2 PTRHD1 CYTIP HIC1 ARL4A CYTH1 CCDC59 FTH1 LY75 NDUFS2 LYPLA1 CCDC61 MAFB CCNB1IP1 NCOA7 EBI3 PITPNA ASAP1 PARP14 GUK1 HLA-A LRRK1 EIF4G2 SPN MGAT4A FGD2 PCM1 KIF2A FAM177A1 C1QB CMIP KIAA0930 DDT JDP2 SEPTIN6 CD48 SWAP70 STK4 INSIG1 BID ARL8B IER2 PFKL LYZ MREG ELOVL1 APOC1 GIMAP1 XRCC6 MED13L LACTB FSCN1 BATF3 SNRPF LARP4B IER5 GSTO1 ANXA7 CALM1 LIMA1 TRAPPC1 STMP1 CLEC9A NINJ1 FCGR1A PPM1G AHNAK MAP2K1 PSMC6 DUSP4 DNMT1 LDHB MDM2 WARS1 SRSF7 A2M DRAM1 DCUN1D1 P4HB WDR33 RAB29 NET1 LSP1 C12orf75 SLC7A7 TES SOX4 LGALS2 MXD1 CYP2S1 LDLRAD3 IFI27 MARCKS BCL2L14 UNC93B1 TRAFD1 HSP90AA1 SCAMP2 ITM2B VDR MSR1 MCRIP1 RAP1B COX14 C3 SEC62 PTGES2 CREM TRIM28 LRP10 TMED10 LSM10 TTYH2 INPP5D DNAJB1 RBM47 KCNMA1 NME4 CMTM3 MYO1G TMEM59 WTAP RALY HAX1 BTLA SFPQ ACAP1 F13A1 ZNF366 PPM1K TRIP12 ARPC2 TIPE2 FKBP1B ARHGAP10 PTPRC ARL6IP5 UPF3A ABCA1 FCER1G C1QBP NUB1 SEPHS2 CDKN2D PHC2 YWHAE CYB5R3 SGK1 NADK IL4I1 CSRP1 NECTIN2 KDM5A UVRAG SULF2 TXNIP PDCD6IP CCL3L1 IL10 HLA-DQA2 FIBP CSF1R G3BP2 ZYX POLD4 CHFR EGR1 ANKRD22 FERMT3 SCCPDH NCOR2 FOSB SYAP1 CTNNA1 BAZ1A RBCK1 NFKB2 TSPAN33 EPSTI1 STMN1 RIPOR2 TREM1 BLVRA APOL3 SERPINB1 TACSTD2 ACAA1 FYB1 KYNU RUBCNL VAC14 IL1B RAB32 SELPLG MZT2B VASP LDHA CRIP1 STAT1 CHD3 IFI44L FAM135A ISCU ABL1 HERPUD1 SIRAL2 SDS YBX3 SMIM14 ADGRE5 TNFRSF12A PADI2 RILPL2 ATOX1 PDLIM1 ARAP2 CXCL8 FABP5 CYRIA FIS1 PSMB9 GABARAPL2 MPEG1 CANX PLAC8 AIDA SEMA4A LRRK2 CD9 SINHCAF CTSL FAM89B ITGB1 XBP1 CLINT1 TGOLN2 ICAM3 NSMAF PLAGL1 HLA-DQB2 CCDC126 ARRDC3 COXFA4L3 MAPK8 PLAUR CD1C PACSIN2 PTGES3 MARCHF1 MACROH2A1 GPR34 IFI6 TNFAIP8 VSIG4 DEK NAA20 SLCO2B1 PUM3 EIF4E DSTN RCC2 AKIRIN2 CFD PHKB GPX4 GMFG IL7R ENPP1 PPARD SRGAP2 CNPY3 EPN1 ARID1B C1orf21 ADAM19 EFHD2 RAB7B PITPNB NEMF MSRB1 UGCG IKBIP OSM LCP1 METTL9 SMS CTSB CPVL CD80 PGAM1 PGK1 GNB2 NAMPT POLR3G ANXA6 HCST MAP2K3 PSMB8 SEC61B HCLS1 POGLUT1 SELENOS CTSH NUCB2 ABI3 HLA-DPA1 NPC2 ACTN1 WDFY4 GBP5 PDK4 WBP2 SLC38A1 TIMM13 DAPP1 AFF1 PPA1 HMGA1 NFKB1 FPR1 PLIN3 ZFP36L1 VPS26A VOPP1 ELL2 HMOX1 CTSA ETS2 ABL2 C9orf78 CXCR4 CCT6A NR4A2 RHOF ASB2 CST3 EHD1 DNASE1L3 VDAC3 CCND1 UBE2E1 AP1B1 AVPI1 DYNC1H1 LAMP3 NLRC5 LAPTM4A RGS19 SAMD9L CXCL16 CYFIP1 AREG TAP2 TMEM14A SRPRA MALT1 PFKFB3 KCTD12 PML ZNF331 IL15 METRNL CNN2 EIF3A PMAIP1 EXOC5 NAAA EIF4B TAX1BP1 ADAM8 CIAO2A ADGRE2 TLR2 PLTP ACADVL PYURF MYD88 HDLBP SNAP23 HSH2D ITGAX SLC41A2 CAPNS1 TNIP1 ARL6IP1 NT5C ST8SIA4 C1orf54 CD69 JUN PFN1 STX6 CORO1A MYO1F STK17A RER1 ETF1 PHPT1 BTG1 CLIC2 WBP4 SNX3 CHMP2B CEBPB INTS10 ZFP36 PDIA3 CELF2 PCBP2 SERPINF2 CUX1 SPINT2 FGL2 DDX3X EMC10 RASGEF1B CCDC186 SMARCA2 KHDRBS1 TUBB6 CKLF TRIB1 ANXA2 SELENOK LSM3 FTL RBBP4 NDUFS4 HLA-DPB1 ZNF292 EIF2S3 NOPCHAP1 PSMB4 MYO9A HLA-DOB CALM3 CIMAP1B PIAS1 USP12 CHST11 SERTAD1 RCSD1 FAM107B ICAM1 THBS1 LDLRAD4 ZBTB10 GPBP1 PLEC ST3GAL5 ZFAND5 PHLDA1 MS4A6A NIBAN1 IDS SLC46A3 OGFRL1 NECAP2 SAT1 NDUFA11 TMEM176B NRP2 ACTR3 SYMPK RELB JAK1 RGCC AHR TPM3 SRGN B4GALT1 CLNK MARCKSL1 KLF7 CYB561A3 PLD4 ATG3 SND1 GIMAP7 PSMA7 IL32 PTBP1 TAPBP TAMALIN PDE4DIP RNF130 CH25H TIMM17A IER3 HMGN2 IL1R2 PPP1R14A P2RY6 TRMT112 S100B MIS18BP1 BRD2 OXSR1 CCDC6 HIF1A ACAP2 VASH1 GPCPD1 CBX6 COX7B PNMA1 TSPAN13 SORL1 NABP1 PSTPIP1 RSF1 SMIM3 FLII STX4 CRYBG1 MYL12A ARPC4 CPSF3 LAP3 PHACTR2 UCP2 DUSP5 HSD17B11 LRP1 NSD1 WARS2 FAM204A ACSL5 SMIM26 LMNB1 ARHGAP5 NME3 CCDC69 SDCBP PIM3 DNAJB14 EEF1B2 WDR1 ARHGDIA ACSL3 PAK1 PSME2 TXN THBD CCL4L2 CPM FLT3 RAB11FIP4 HLA-DQB1 REX1BD UBC LPAR6 MS4A7 SH3TC1 COTL1 PLEKHO1 AFF3 MCOLN2 CFLAR RAC2 ACTG1 FCGR2A PER1 HLA-B NAPRT YPEL5 TYMP FCGR3A CCNL1 SLC16A10 ADAM17 RHBDF2 TMEM9B CTSD SMG1 ADSS2 SEMA7A DCK CCL3 SLC11A1 SMCO4 SLC25A37 TRIM44 SLBP ST6GAL1 VMO1 EDEM1 FOXP1 YME1L1 SAMHD1 MDH1 HMGB2 SLC43A2 CCDC107 LPP CDKN1A PKM GRINA TRADD KCNK6 ACSL1 UBE2F CD59 TBC1D1 SLC3A2 CD74 MAN2B1 ARHGAP22 SERPINF1 ASAH1 ARID4B SPTLC2 PLCG2 IRF4 PPT1 DEGS1 SRSF11 G0S2 AIM2 TBC1D4 SMARCA5 TNIP2 PABPN1 PDCD6 RGS1 ENTPD1 HBEGF GK

Column: 41467_2021_26940_MOESM12_ESM.xlsx-A-Markers-Unnamed_7
Caption: a A UMAP projection of the DC compartment analyzed using scRNAseq (n = 2**9**)  Supplementary Data 9
Genes (1023): TCIRG1 TRAPPC1 SNRPD1 PTPRE PTP4A2 CSF1R STX12 APOC1 DNTTIP2 PITPNB MCRIP1 UNC93B1 ARRDC3 GIMAP7 ARRB2 RSF1 COX7B AHNAK TRIM44 ADGRE2 NME2 CYRIA WDFY4 ARL6IP5 METRNL PNMA1 CDC42 LGALS2 TBC1D1 NRP2 OSM ZFP36 EHD4 TMSB10 JAML PARP1 NLRC5 LDHB PDCD6 ABCA1 CFD LRP10 DNMT1 HSD17B11 DNASE1L3 BRD2 UPF3A KLF2 DNAJB1 CLIC2 NR4A1 ASMTL MCOLN2 C1orf21 ITGB7 PCNX1 NME3 BAZ1A CASP1 CALM1 SULF2 PGAM1 VAV3 YME1L1 EHBP1L1 CTSH REL TGOLN2 NAV1 TMEM131 KDM2A EIF4G3 MAP4 RNPS1 SRPRA TIPE2 MPEG1 CLEC9A NUDC TMEM123 NEMF ARHGAP10 APOE ATOX1 PTGES3 NOP58 CCL5 DCK IDS SRGAP2 CCDC59 CEP350 IL15 PPM1M CCDC107 SMIM14 WTAP HLA-F SLC43A2 SDHD ADA2 SDCBP PKM EMC10 STAT3 COX5A ZFAND2A TXN HMGN2 NT5C ARPC4 EEF1B2 TMEM50B AZI2 PPIF NDUFS4 ETFA NAPRT TMEM9B GABARAP ENPP1 AUTS2 SPAG7 CXCL9 IER2 RAP2B FTH1 INPP5D CTNNA1 SPIB DYNC1H1 FKBP1B PPT1 SGK1 CYB5A RUBCNL FCER1G METTL9 SORL1 IFI6 SYNGR2 PSMA7 TNIP1 IL32 SLC38A2 ALOX5AP GLIPR2 RAB7B CXCL8 LDLRAD3 REPIN1 DDX39A CPVL IRF4 ARHGAP22 CD274 GUK1 INTS10 CTNNB1 STUB1 PPARD B4GALT1 CREM HIC1 SPP1 STMP1 CCT6A CLEC10A SEPHS2 GBP4 SLC7A7 ARAP2 SMIM10L1 DAZAP2 RELB KIAA0930 ACTG1 PML PYURF NAA20 HERPUD1 COXFA4L3 POLD4 UBE2D3 UGCG TNFRSF1B TPM3 PLEKHO1 TGIF1 COMMD1 CADM1 HIF1A RHOF ITGB1 FOSL2 TTYH2 SP110 NUCKS1 TNFRSF12A FCGR3A PTMS ARL4A SYAP1 MS4A7 PACSIN2 TMEM176A CEBPB SLC46A3 C9orf78 PDK4 CXCL11 LAP3 LPAR6 EHD1 ARPC2 LMNA UBE2F MAPKAPK2 CXCL16 TAGLN2 ZFAND5 PSMB4 DDA1 TPM4 USP12 PKIB EEF1G LPP TNFAIP8 BCL2A1 SEMA7A GTF2I AVPI1 SNRPF SLCO3A1 MACROH2A1 SLC7A5 GNB2 AIM2 HLA-DQA2 TMEM59 ATF3 NECAP2 IER5 CLEC4E CSF2RA RCC2 NSD1 CST7 RNASEK PDCD6IP IKBIP CD163 ANKRD22 LDHA NDUFS2 BTG1 DSTN CLTB NSMAF BID PCBP2 VPS26A FDX1 RAB10 SMS KCNMA1 GBP2 NENF TAP2 DENND1B SPPL3 RNASEH2B ENSA LRRFIP1 CALHM6 TMED3 EIF4B CCR7 SELENOS TRIM28 RBCK1 TANK TRAFD1 CCL3L1 CMTM3 THBD RGS1 DEK EPSTI1 ABI3 TLR2 CMIP SEC62 CALM3 NET1 FAM89B BZW1 OTUB1 IL1R2 SUB1 LYRM4 ABL2 GMFG DDT CD2 H6PD TIMP1 CCDC32 TBC1D8 SLC41A2 SCAF11 SRP19 ZNF385A YWHAZ MAP2K3 POGLUT1 ANXA7 SEC61G BTN2A2 DHX58 GDI2 EDEM1 LY75 GABARAPL2 MAN2B1 GCH1 ZFAND6 TUBGCP2 TACSTD2 PPP1CA NLRP3 AHR YBX3 PPM1K SMIM26 F11R CCDC6 IL7R PHPT1 MAP3K13 IRAK3 ACTN1 IL10RA HLA-B RNF213 S100A10 VDAC3 TPMT DBN1 FOS MYL12A CNDP2 SAT1 GPBP1 GADD45G CDC42SE2 SAP30 CCND1 STX4 TREM1 DPYD IFI44L FUNDC2 SLC11A1 MIDN HCST KHDRBS1 GK CHN2 SH3TC1 ARPC5L LST1 CAMK2D NPC2 ARHGAP5 SLC39A1 BATF3 ZC3H7A ADAM8 CCL4L2 ACSL1 MGAT4A CD38 S100A4 SLC16A10 PGK1 REEP4 ADSS2 PLAAT4 G0S2 CD63 MMP19 CPNE3 UVRAG SRSF11 G3BP2 CD84 RASGEF1B RUFY3 ATG3 DCUN1D1 PLAGL1 ZNF331 CDV3 CD9 CIB1 PDE4DIP CD80 RAB11FIP4 SMG1 ICAM1 RGS10 FGL2 PHC2 TMSB4X TAOK3 CCDC186 COTL1 NCF1 VSIG4 FAM107B RILPL2 GSTO1 SERPINF1 GALNT7 CHMP2B CD1C MAPK8 ZMIZ2 EGLN3 PHLDA1 MARCKSL1 GPX4 CACYBP YWHAE MYL6 HMGB2 DDX3X CD226 JUN IDO1 ZNF292 EBI3 MARCHF1 GPR137B PLAC8 NUCB2 SRP9 FIBP NFKB2 RASSF4 UBC FILIP1L EZR MED13L FERMT3 IFNGR2 CORO1A SHTN1 MLLT6 IRF1 LRRCC1 SMIM3 SEPTIN6 CHST11 ACTB MSRB1 CD81 ROMO1 LMNB1 RB1 PHKB TRAF1 AP3D1 ASAH1 PAK1 PDE4B SPN LYZ VMO1 HDAC9 LILRB4 CLINT1 AIDA FCGR1A COX20 LAPTM4A CCT2 C1QC CHFR NADK APOBEC3G TRA2A ACAA1 ACADVL SEMA4A UBE2N RIPOR2 HINT1 ID2 STAT1 CNN2 HLA-C JUNB HDLBP OLR1 NCF4 MVP CCL4 EIF4E SERPINE1 OLFML3 CIAO2A FGD2 TIMM13 FIS1 HPS5 PFN1 TFRC ADAM19 CYFIP1 CFP STXBP2 PLCG2 FUCA1 SND1 KIF16B VAC14 SERPINB1 CST3 ZNF366 SET NDUFV2 ANTXR2 SRGN FCER1A KYNU P2RY6 JDP2 EPB41L2 SOCS1 CLNK ZBTB10 PTGER4 KPNB1 RAB9A TSPAN13 RNF130 SELPLG PSMB9 GPR34 CIITA SLAMF7 CCNG2 SFPQ WDR33 PFKL CCL20 MIS18BP1 EXOC5 RAB29 REX1BD ARID1B SMC4 TLR10 DUSP5 CIMAP1B MYD88 TMED10 PPM1G SRSF7 AP1B1 PDXK TRIB1 SNX9 ACAP2 CCDC88A LSM6 LSM10 GPR65 SLC1A3 PABPN1 SMARCA2 CELF2 USP53 C5AR1 ASAP1 FNIP1 ACAP1 YPEL5 EGR1 GBP1 SETX TUBA1C ACTR10 TMEM176B UPF2 ASB2 CCL3 CCNL1 LGALS3BP PFKFB3 SMCO4 TLE5 WBP2 ETV6 TGFBI PDLIM1 TIMM17A OXSR1 CBLB CTSB TREM2 CFLAR TMCO1 TRIP12 FAM204A HLA-A AGPAT1 C6orf62 RAB32 MARCKS RALY C1QBP TNIP2 GLS IL1B SLC38A1 ABL1 TYMP TAF10 C1orf54 LTB FABP5 MXD1 HBEGF CD69 TIMP2 PTK2 TSPAN33 CERS6 LCP1 PSTPIP1 SCAMP2 SLC25A37 BCL2L14 CAPNS1 BOD1L1 TCOF1 CNPY3 SKIC3 TES BTG2 MYO1G SERPINF2 FMNL2 HAPLN3 MS4A6A TDG MZT2B LRRK2 ANKRD12 WBP4 CAPRIN1 APOL3 IFI27 YWHAG CYTH1 PLD4 ERAP2 GPR183 ANPEP AOAH CRYBG1 SAMD9L GAS7 SDS TRADD ANXA1 NKTR ZFP36L1 ETS2 SNX22 HSH2D ARL8B CTSD CXCR4 TUBB6 RAB8B NOPCHAP1 MAP2K1 PLIN2 TUBB PADI2 RAC2 ADGRE5 RBBP4 IRF8 LARP4B ATF7IP HLA-DPA1 INSIG1 TXN2 GPR157 LSM3 SNRPE NFKB1 LACTB GRSF1 KCTD12 C12orf75 WARS1 A2M ETF1 TAMALIN GPCPD1 CCDC126 PIM3 ARHGDIA NSFL1C SIRPA MYO9A FXYD5 UBE2R2 MGLL RBM47 CRIP1 PIAS1 ACSL3 SERTAD1 ENTPD1 CTSL RAD21 METAP2 AP1S2 DBNL ILK PLIN3 AREG PARK7 OFD1 SWAP70 RFTN1 KDM2B CCDC69 DEGS1 PPIL4 ELL2 PUF60 CYTIP CTSZ PHACTR2 ST6GAL1 VSIR FYB1 TMEM14A ZYX CCDC50 PITPNA SPINT2 PCNP HLA-DOB WDR1 IQGAP1 PPP1R14B KLHL6 PER1 FAM135A AKIRIN2 STARD7 GIMAP1 VOPP1 SIRT7 LDLRAD4 IL4I1 ATF5 ITM2B CD74 MRPS15 IRF5 BCL2L11 LAMP3 ANXA6 BLVRA EPB41L3 CARHSP1 ITGAX ACSL5 SLAMF8 RER1 IRF2BP2 HAVCR2 PUM3 SLCO2B1 THBS1 SATB1 IL2RG TRMT112 ICAM3 STX6 CD59 IL10 ELOVL1 CH25H PARP14 FTL LYPLA1 SFT2D2 TAP1 GADD45A TXNIP SRM CSRP1 HRH2 EIF4G2 IST1 CANX PSMC6 CXCL10 NCOA7 CPM SAMHD1 SEC61B SPPL2A CCND3 PACS1 LIMD2 NME4 F13A1 SINHCAF ACTR3 EFHD2 CSDE1 TNFAIP2 STAT5A DRAM1 CYB5R3 AFF3 C1QB KDM6B CD14 FLII C3 PTGES2 CHD3 H2AZ1 ST3GAL5 CYLD NAAA CD48 YTHDC2 PPA1 CYP2S1 NECTIN2 FCGR2A CD40 UBE2E1 HMOX1 MDM2 TBC1D4 PHIP CXCL2 CKLF CTSA VEGFA RGS19 SPTLC2 HLA-DPB1 PRPF38B PTPRC BTLA CUX1 MREG ADAM17 NCOR2 NIBAN1 NABP1 FOXP1 CUTA MAFB PDIA3 ARID4B PPP1R14A CBX6 PTBP1 SMARCA5 PCM1 MALT1 KCNK6 FLOT2 FAM177A1 PSME2 COX14 PMAIP1 JAK1 XBP1 DUSP4 OGFRL1 SERPINA1 SELENOK NAP1L1 LSP1 TAX1BP1 SLC3A2 NAMPT ERP29 PLEC CDKN1A STK4 NASP CDKN2D RAB20 PSMB8 SOD2 STMN1 RGS2 MSR1 HMGA1 HSP90B1 VDR PEPD ITM2C P4HB HM13 CCNB1IP1 HLA-DQB2 PTPN1 FNBP1 S100A6 GBP5 RAP1B FLT3 DCTN3 MZT2A GSTP1 LGMN OTUD1 MYO1F BNIP3L FPR1 SLBP TAPBP ATF6B NUB1 HSP90AA1 CALCOCO2 VASP TRAPPC3 BIRC3 SPG21 HLA-DQB1 SIRAL2 KDM5A RHOB FSCN1 SYMPK NR4A2 FCGR2B PLCD1 SNAP23 RGCC RCSD1 IER3 DYNC1LI1 PRKAR1A REEP5 FOSB GRINA MYH9 EIF2S3 EIF3A CYB561A3 DAPP1 CCSER1 VAMP5 VASH1 MDH1 PTRHD1 PSAP RHBDF2 ANXA2 PLTP EREG RAB11FIP1 ARL6IP1 LYST TUBA1A ABRACL C1QA PIK3CB XRCC6 STK17A UBD S100B EPN1 CPSF3 SOX4 PLEKHB2 DYSF CHCHD10 ADAP2 VIM CLK1 SNX3 ISCU KLF7 CSNK1G2 HAX1 ERICH1 NDUFA11 PLAUR ST8SIA4 LRRK1 DNAJB14 NINJ1 AFF1 UCP2 LIMA1 SLC24A4 CD52 HCLS1 KIF2A
